Paper: PMC9119185
Source: Rummagene, which extracts columns of genes from supplementary tables. Genes are given as human symbols even where the study used another organism, and not in the table's order.

Column: jitc-2021-004239supp005.xlsx-B-Table_S2_Differential_Expressed_Genes_DEG_in_LUAD_PBMC_vs_HD_PBMC
Genes (1110): CNDP1 FZD7 MSRB1 DUSP8 PFKFB3 DPYSL3 GZMA DACT3 LOC102724594 STPG3 LRRN3 MSRB2 POU3F1 ILDR2 SAMD9L PRR5-ARHGAP8 IDH1 CELA2A CACNB2 FFAR4 FNDC7 SERTAD1 CEP57L1 CREB5 ZNF860 RLN2 F2RL2 PCSK1 SLF2 ACKR3 AMDHD1 OR13D1 SHROOM1 XYLB EEF1A2 ATP10D HEMK1 DMD SENP8 ZNF501 HEATR5A GIMAP1 CLEC3B FERMT2 JAKMIP2 TNFRSF12A H2BC17 CRYBB1 MAOB HES1 SEMA3F BRICD5 ANKRD34B DRC5 NEU4 IL36R WBP1L CXCR1 FDX2 RNF103-CHMP3 CLDN24 OR2H2 RGL1 GPRC5A RELB BCAR3 CREM OPRL1 POU5F2 DGLUCY GFRA2 SLC25A20 STX1A VWCE NLN FOSL2 CYP1B1 UBTD2 KCNH4 CCT6B JAG1 FFAR1 ADGRG2 PMP22 PMAIP1 FUT5 KCNA2 THBD MSLN SIGLEC5 FAM167A SLC47A2 SLC25A47 FGL2 LRRC3 OR2L2 EFCAB12 GASK1B FOXC2 SERPINI1 SLCO4A1 STAC3 DDN ENTPD8 SEMA3B BPHL MRPL24 CPPED1 SIGLEC6 ZNF133 ADAMTS5 PLA2G4C CYBRD1 CYP3A4 ABHD12B HP TUSC3 ZFP2 DYTN SEMA3C NRIP1 CHM AGBL2 SMKR1 SLC35E4 IFITM10 TFEC MERTK SPTBN4 TDRKH CARD8 NCF1 SIGMAR1 NBL1 AMPH ARSI LY6G6C MS4A4A CASZ1 SLC28A3 PANX2 CXCL8 SCN4B MKKS GEM GPR52 B3GNT5 TMEM35B SLC15A2 ACVRL1 ZNF512 CHL1 KBTBD8 NFE2 DZIP1L TMEM169 SPACDR FKTN GJB2 FGF9 BTBD8 L3HYPDH CEACAM4 SMURF1 CMKLR1 METRNL RXFP2 POF1B MYCBPAP OR4M2 PAQR8 RIDA ATP8B4 PTGDR NR4A3 MAP2K6 PTGR2 CFAP298 UQCC2 CCL7 ZNF175 DET1 BMP2K DCSTAMP SPTSSB SMCO4 SYN1 SLC13A3 CEACAM1 HEXD ETNK2 CIMAP2 KCNE3 ZKSCAN3 CALML4 LIX1 IQGAP3 ZNF573 TMT1B ADGRE3 TGIF1 VANGL2 PLK3 ANXA6 CYP2J2 BMX VASH2 OAS1 GABARAPL1 PGA5 MCOLN3 SDC2 DCST1 RAB33A AIM2 ADGRG3 CCL20 UST APLP1 ANXA4 TUBA3E CERKL RHBDD2 ZNF284 STC1 ANXA8L1 P2RY13 TMOD1 NECTIN4 PPP1R16B ID1 CYBB ZNF429 FGF18 HSPA13 HCK MS4A6A ZC3H12A MNDA SPIN3 FLT3 MAP1LC3B2 USP17L2 MTARC1 ZSCAN5A ZNF283 GPER1 ATG16L2 RASSF4 TRIM34 WNT5B ROR1 WNK3 CASP5 PPP1R3B NOCT RAB39A HTRA1 CILP2 PDE4B ZNF391 ZSCAN23 CA8 HSDL2 BTN3A3 GADD45A CPNE7 FAM86B2 CCDC34 POLR3GL MECR TMEM229B CAMK1G SMAD6 SIK1 GOLPH3L ARMC9 CNIH2 GIMAP4 RBM38 NAMPT AFMID ZBTB21 GTSF1 NAGK H1-1 ZCWPW2 C1QTNF7 ZNF518A F2 ARL11 HK2 TDRD12 THAP8 PTAFR TMOD2 INSL6 ULBP2 MTARC2 NRIP3 ZMAT1 UNC13A LYVE1 DUOXA1 SCML1 PLD1 ZFP69 ZMAT4 CIMIP2A KIAA0825 PLEKHG7 IQCJ-SCHIP1 DDIT4 FCGR3A INTS3 ADGRD1 ADAMTS14 IL1A CFAP58 TENT5B NYNRIN LRRC63 GUCY2D FST ZNF366 ZNF74 PLEKHD1 CD1A RAG1 CFAP45 LDAH CLEC6A IGSF9B THBS1 ZNF165 PAPPA ZNF157 NBPF6 SLC6A12 CTRC JPH4 MFSD6L CLDN20 JAKMIP1 CD1E SSC4D CYP4F22 CXCL17 GUCY2C RAI14 CHKA ENOX2 HK3 IRAK2 GMEB2 STK17A LILRA1 GPM6A ACYP1 BTN3A2 LAYN OVCH1 SCRG1 ARFIP1 C1QB SLC7A5 RNF103 PGBD5 MET ENPP5 TRAF4 PIN4 C1QC LIM2 CDHR4 RPH3AL RGS16 DGKK GIPC2 CEP89 ADH4 PHACTR1 SLC38A10 ARID5A CHAD TMEM218 ADAM21 SCLY H2AX PNPO NPL C19orf84 GNA15 IL5RA HAS1 SLAMF8 KIF26B ATG10 TAS2R10 LY6K DHODH CXCL3 PNMA8B COXFA4L3 FUT3 ARHGAP8 GIMAP8 PTGFR STEAP4 MYOM2 TAMALIN RAB20 HBEGF OLFML2B DEPP1 CXCL16 ADRA2B RGPD5 HHAT ZNF234 IL2 SLC4A4 C1orf162 LMAN2L PMEPA1 ELOVL4 SIRPD STX19 PLK2 DPF3 IRAG1 NCS1 DISC1 SIM2 C1GALT1C1 GNRHR IFT80 WNT11 GNAT1 KRT74 GLCE MPP2 MICAL2 GPR162 OLR1 DTNA ZNF439 SEMA6B GSDMA S100A9 RHBDL1 DUSP23 CPED1 IPO13 HSPA1A TOM1L2 SIAH3 BRI3BP IRF2BP2 SLCO2B1 LRRK2 G0S2 MN1 RNASEL CCR8 TMIE KCNH2 PLAU TMEM79 SNX9 INHBA FMOD DPP4 TLE3 REDIC1 GSTM1 SLC1A3 BCKDHB DYSF SPRY1 PLG FCRLA CKB SPRED1 CNN1 SMARCAL1 SLAMF6 PDGFRB CXCL1 RGS14 NOSTRIN KCNV2 ARL6 SPRED2 TNFRSF21 MAFA DAB1 SERPINB2 ABCD2 KHK SLC8A2 ZNF704 STK32C USP17L7 USP17L8 SLC5A4 PLIN2 LRRC20 FAM236A NKX2-1 LILRB1 GALNTL6 SH3PXD2B ATG4C FCER1A UTS2 SIRPB2 XG ENTPD3 IL10 COL4A5 SPA17 CXCR4 ANKRD55 DEFA1 OR7D2 SEMA3A SP8 COL1A1 TRIM5 AP1S1 HOXA6 SLC27A3 RGCC CHEK1 NLRC4 CXorf58 GPC1 MMP25 KCNA6 HAUS3 BFSP2 LGALS9B CD36 CACNA2D3 FAM222A SH3BGR FCRL6 PIK3CA NR1H3 GALK1 DNAAF10 RGPD3 ZNF846 ERF H2BC3 SPDYA IGSF6 OR1D5 MYO5B CIDEB MCAM SLC26A8 TMEM150B WDFY3 C3orf18 DNAI3 SERPINE1 AIRE SPAG17 MAP7D2 MOSPD2 ARHGAP22 EDNRB NBEAL1 DUSP10 RNF170 RASD1 QNG1 SHB PHLDA1 TDRD9 CLTCL1 MYRIP HFE ZNF821 DUSP4 SH2D4A TRNP1 ALPL SCN5A ZNF395 FAM177B MRAP KCNJ2 FREM3 CYP4F3 CLPB AVPI1 LAMB3 TP63 LIF GADD45B LRRCC1 C1QTNF12 CYP17A1 LOC102724428 CHD1 ELL2 MORN4 C11orf65 DLEU7 GH1 PIP5KL1 TMEM42 GJC2 ITSN1 ATP8B1 ELOA2 CXCR3 SEC14L2 HEY1 RPGRIP1L BEX1 ELP4 OSM ADAM22 CD101 SHLD1 RNASE2 CDON IDO1 PTGES THBS4 ARFRP1 CARD9 ACHE DISP1 PRH1 ATP6V1E2 INPP4B FAM209B TNFAIP3 UGDH FBXW10 TSHR PRSS21 OR2A1 IL1R1 EMP1 TNFSF9 ARMH2 TSKS CXCR2 CLEC12A ARHGAP29 HSPA2 RND1 ABCC5 GAPT LAMA2 KYAT1 HSF2 EXTL2 GSTM4 ZNF221 SLC22A3 CT47B1 MYBPC2 COL12A1 SLC2A9 CDC42EP2 OR2L5 TMPRSS11D CYP3A7-CYP3A51P SMAD7 OR52K2 GSDMB VN1R5 NUDT7 TAS2R3 EREG DCANP1 TAS2R13 ALOX15 RIGI GPR141 TOX2 PI16 PRG2 SAXO5 BAMBI PRSS1 MYO3B ASXL2 C10orf105 FGD2 LZTS3 GCSAM PPIAL4C STBD1 ADGRB3 BRCA1 AKAP3 ALDH1B1 MMP8 BEST4 SYCP2L STYXL1 ZSCAN20 TMEM151A ARL13B SYBU IER3 PLAT OASL RTN1 PPIAL4A ZNF485 FMO4 CKMT1A ITGA3 RPUSD3 FCGR2C KRCC1 TTLL11 ZNF382 AOC3 TUBB3 GRIK1 CXCL10 AMZ1 HOMEZ NT5C1A TEDDM1 CCDC61 SHOC1 OGDH ATP2B4 HORMAD1 N4BP3 ZNF239 MATN1 MPZL2 NCKAP5 CAMKK1 SPOCK1 HDHD2 GPX3 TACR1 SLC13A4 FMC1-LUC7L2 S100A8 FARS2 PZP A2M UNC5A DNAI2 SDS PGBD2 ATG2A ID3 FAM111A TMEM52B ZNF311 TBCK ANXA9 SNAI1 GPR63 SAMHD1 LOC101930434 SMO MORN1 PLCD3 LRRC18 ISM1 CKMT2 LOC102723475 ARHGAP44 RSPH3 VSIG4 SLC38A3 PUDP PARP10 CD1C DSC1 JOSD1 PRH2 PNCK PECR NINJ2 COL2A1 RFPL2 CDH12 TBC1D24 TAS2R5 DLL4 GCM1 PLAUR ALDH1A2 CD83 ADCK1 ZAR1 SERF1A CXCR5 ASRGL1 MAFF SLAMF9 FAM186A CCN4 IL32 RPS10-NUDT3 ERMN ZNF233 KCNJ1 PDE4D RAB40B IKBKE YPEL4 ICOSLG ACTN2 GAB2 RIPOR2 SASH1 ZNF630 FUT7 ZNF585B SMIM14 SELL OSCAR ZNF546 BHLHE40 SLC1A7 NTRK2 HLA-G EHHADH DDR2 TTC16 SLC7A11 MCHR1 HKDC1 SULT1B1 FMN1 SLC14A1 VEGFA SCIMP MRC1 ZNF404 MED26 FBXO15 SLC2A3 KCNK13 SLC44A5 SLX4IP KL CRY1 GOLGA6A TBC1D8B MS4A14 PI4K2A PEX11A DDIT3 ZNF2 DNASE1 ZNF177 SDHAF4 MSS51 CALB1 SEMA7A C1R ITIH1 PIGZ SPR HDAC9 DNAH7 MYOF AAMDC KCNH1 CX3CR1 RNF150 ERI2 CHRDL1 PTGFRN NRARP NAPEPLD GARIN4 C8orf44-SGK3 HOXB6 TRMT10A FMNL2 SLC7A8 PVR PPIF EPB41L4B LYST MTSS2 RCAN1 SLC46A2 TCAP LGI4 ABTB2 RNASE3 RAB40AL POP5 MS4A7 LARS1 DPAGT1 CC2D2A NSUN7 HSD17B4 KMO HGF SIGLEC11 ESRP1 DEUP1 MYO15A JAML CDCP1 LYPD3 KLHL32 TRPA1 LPL SPIN2A SKIL KRABD2 SEMA3D SAMSN1 IFT27 TMEM182 CT47A12 LRRC32 RGS1 PTPRB CNNM1 EPPIN HCAR2 RAB30 MUC16 PER1 CTTNBP2 OR4F21 SLC5A9 CDKN1A GCM2 NUDT12 LRRN2 ATPSCKMT NKX3-1 PRSS2 APBB2 CD163 SYNGR3 GPR84 FCRL3 CAMK2A CLDN1 SLC33A2 CEP41 CRLF2 DRC11 FTCDNL1 RPP40 TP53INP2 LCN10 DHCR24 H2AC25 GALNT5 KIRREL2 FIG4 NHS EPHB2 LOC102723996 TMEM144 SPINT1 ATF3 MRM1 TIPE2 SLC2A14 APBB1IP NMNAT3 FAM171A1 CACNA1G ADH1A S100Z XRCC4 PXDC1 GADD45G DGKG MLXIPL DEFA3 ARHGAP40 FERMT1 NXPH4 SGMS2 NHSL2 ZNF331 TSPYL6 NLRP12 SERPINI2 HOXA5 BTG3 PAIP2B DEPTOR MPV17L2 GPA33 SC5D ITGA10 FAM133A STYK1 CHEK2 PXT1 RHBDL3 BMPR1A MYCL IL1B MS4A4E TMEM150C PRR5L PLPP3 MYO18B CSF1R GDF15 LRIT3 POC1A C11orf96 TNC NUDT18 OR52W1 VPS45 TEX14 RHOXF2 ERICH3 LRP11 ANKRD9 IL23R PGA3 ALOX15B CCR2 FZD4 DHRS3 ADGRV1 TXLNB DPYSL2 SAC3D1 SKAP2 PDSS2 RGS13 ARSD TAS2R14 CXCL2 CDS1 SIGLEC16 TMEM250 CCL24 NINJ1 TRPM2 ZBTB43 MAB21L1 TAS2R4 INTS7 FGFR4 TINAGL1 TRMT1L NINL GPR150 A4GALT CFAP206 CD200 HIC1 OR2L3 GDAP1L1 COL5A3 SPOCK2 CCDC30 CYBC1 PPIAL4E FAT2 HOOK2 SIGLEC7 RGPD2 OR56B4 MOCS1 RASGEF1B ZNF605 KDM4E WNT5A FOSL1 DRC9 CD163L1 EXOSC5 PDE2A C1RL FOXA1 HIF1A TLR5 OR52K1 RASD2 MEGF9 DNAH6 TSPYL2 TMTC1 TNFRSF10C TMED7-TICAM2 FBXL16 RIPK2 PPM1H BORCS8 ZNF674 ADAMTS2 FSD1L

Column: jitc-2021-004239supp005.xlsx-C-Unnamed_1
Genes (36): TMEM51 PRG4 CFH C1QC SLCO2B1 MSR1 APOC1 C4B FN1 CXCL16 TIMD4 CYP27A1 LYVE1 SERPINE1 FAM20A COLEC12 DAB2 HMOX1 DOCK1 CTSL IL6 VSIG4 CFB CD163 SIGLEC1 MERTK MRC1 PTGIS C1QA IL10 MYO7A MTUS1 CCL18 TGM2 CXCL10 C1QB

Column: jitc-2021-004239supp005.xlsx-C-Unnamed_2
Genes (34): C4B CXCL16 SLCO2B1 CD163 TMEM51 CFB IL10 MRC1 MSR1 TIMD4 IL6 SIGLEC1 C1QB MTUS1 C1QC MYO7A HMOX1 C1QA VSIG4 CCL18 IL1A PTGIS DAB2 MERTK CXCL10 CYP27A1 LYVE1 CTSL SERPINE1 TGM2 FN1 PRG4 APOC1 FAM20A
